Paper: PMC8160516
Source: Rummagene, which extracts columns of genes from supplementary tables. Genes are given as human symbols even where the study used another organism, and not in the table's order.

Column: fphar-12-672054.nxml--Gene_name
Caption: purchased from Sigma. Primers used in qPCR were designed and synthesized by Sangon Biotech (**Table 1**)  Primer sequences for real-time PCRACTBReverseIL-1IL-6IL-8MMP-1MMP-3MMP-9MMP-13
Genes (6): ACTB, IL1B, IL6, MMP13, MMP3, MMP9

Column: Table4.XLS-Sheet1-name
Caption: Click here for additional data file
Genes (86): ABL1, ACACA, ACP5, ADIPOQ, ADORA1, AKR1B1, ALDH2, BAX, BCL2, BMP2, BMP4, BTK, CASP1, CASP3, CASP8, CBR1, CCL5, CCND1, CCNE1, CDK1, CDK2, CDKN1A, CHEK1, COL1A1, CSF1R, CTSB, CTSK, CXCL12, CXCL2, CXCL8, CXCR4, CYBA, CYP2C9, DHFR, EGFR, ESR1, FABP4, FADD, FASN, FGF2, FOS, GAA, HP, IFNG, IL1B, IL6, IRAK4, IRS1, JUN, LCK, LEP, LGALS1, LPL, MAOA, MAPK1, MAPK8, MMP1, MMP13, MMP9, NFKBIA, NOX4, PARP1, PCK1, PIK3R1, PPARG, PPARGC1A, PRKCD, PTGS2, PTPN2, RELA, RPS6KB1, SERPINE1, SLC2A4, SMAD3, SPP1, SREBF1, TACR1, TACR2, TDP1, TIMP1, TNF, TNFRSF11B, TNFSF11, TYMS, UCP2, VEGFC
